Paper: PMC6965114
Source: Rummagene, which extracts columns of genes from supplementary tables. Genes are given as human symbols even where the study used another organism, and not in the table's order.

Column: 41598_2020_Article_57544.nxml--Gene
Caption: Upon sequencing with the CHPv**2**  Mutations detected in 77 gastric tumours by Ion AmpliSeq Cancer Hotspot Panel v2PIK3CAEGFRKITKDRRB1CDKN2ASMOKRAS
Genes (8): KIT RB1 KDR SMO EGFR CDKN2A PIK3CA KRAS

Column: 41598_2020_57544_MOESM1_ESM.docx-2-General_Information
Caption: SNPs&GO and MutPred2, I-Mutant 3.0 and MutPred-LOF. The results are presented in Supplementary Tables **1**  Supplementary Information
Genes (10): RB1 CDKN2A TP53 SMAD4 BMPR1A CDH1 KIT EGFR KDR STK11

Column: 41598_2020_57544_MOESM1_ESM.docx-3-Gene
Caption: SNPs&GO and MutPred2, I-Mutant 3.0 and MutPred-LOF. The results are presented in Supplementary Tables **1**  Supplementary Information
Genes (7): CDH1 STK11 BMPR1A KDR TP53 SMAD4 EGFR
